Source: Rummagene, which extracts columns of genes from supplementary tables. Genes are given as human symbols even where the study used another organism, and not in the table's order.

Genes (1216): MOS, HOXD10, EPCAM, MAPK15, TDRD5, SLC18A2, KLK7, ARL4A, STEAP2, AVPR2, NFYB, NMNAT3, HOXD13, CXCL6, ASTN2, P2RY2, PTPRO, BEX2, PREX2, DMRT2, DENND3, FAM163A, CLIP3, FAM241B, RGS7, LSR, ADAMTS14, DRD2, PSORS1C2, EPB42, NPBWR1, AGO4, SCUBE2, ZFAND1, SLC6A3, CATSPERT, SPMIP5, TRPC6, IRX4, FOXN4, SMARCAD1, RARRES1, ATP1B3, PRICKLE2, MALL, BMP4, MUL1, OLFM1, IRF6, KCTD8, SIX4, VGLL2, LEP, APBA2, YIPF2, NES, PCDH8, SH2D4B, GRIK2, CSMD1, GPM6A, PGM5, LY86, ZNF141, TTLL7, FBXO16, RAB4A, MARCKS, POLR2D, MACROH2A2, MITF, ARHGEF25, MEOX2, RXRG, CYP1A1, SYN2, ZNF662, GPR83, SMARCA1, SLC24A3, EREG, UCHL1, MT3, USP10, SLIT3, TOM1L1, BMP7, HCN1, GDA, ZIM2, ADAMTS1, BGLAP, TUBB8, PDPN, RNF38, IFNLR1, PDXK, CNTNAP3, PLEKHB1, HARS2, ZPBP, SLC5A8, RLN2, TLCD4, EYA1, UNC5A, GABRE, ADPRH, PCED1B, GHSR, COL12A1, PRDM12, PDE5A, FOXB1, DCST2, NDUFS8, PDGFC, DOCK5, CACNA1D, PCDHGA12, TMEFF2, ALKAL1, HS6ST3, KCNB1, LANCL3, PDE4C, ZNF660, PRIMA1, PRSS23, GABRA2, PCDH11Y, HCN4, VSNL1, TACR3, ABCE1, SLPI, PRDM14, ETNK2, GPR78, HERC1, SFRP1, TMEM171, SNCA, DDAH1, ATP8B1, LAMC2, CAMK2B, SH3GL2, STEAP4, SNRNP200, SOX17, PTPRN2, SNAP91, SH3TC1, C1orf56, SLC8A2, SYT10, RAB32, SNAI2, PMAIP1, MLXIPL, SLITRK1, HPSE2, MYO1E, PTPN20, GALNT11, PDIA2, GCM2, MTMR9, LRATD1, ME1, OCLN, ITGB2, REPS1, SSTR2, PKDREJ, TGFBI, TBC1D14, ONECUT2, ST6GALNAC5, GNG4, OGDHL, EGFR, TCL1A, RBP1, ASAP2, HES4, PRSS21, PTPRK, SYT12, FOXJ1, HOXD12, ADHFE1, WT1, TJP1, LCE1C, GRM1, CA4, CTNND2, KLF11, COL4A1, COL6A2, CERS3, NLGN2, DACH2, LYSMD2, CACNA2D1, VKORC1L1, TUFT1, HTRA4, SLA2, GAL, PRKN, CLXN, FERMT3, CD19, HLF, SURF4, LYPD5, SRGAP1, VPREB3, PTPRG, ZNF560, THOC6, TOX2, TBX2, SOX1, ALDH1A2, GRB14, STAC2, BNC1, MYL1, SOX9, ADAMTS17, PTCRA, MOB4, PDE10A, EDA, PVR, PHACTR3, OTOP3, CTBP1, EPB41L3, MYOD1, CCDC57, MIEN1, CAV2, NHLRC1, CRYGB, SLC46A2, SEZ6L2, CHDH, HTR1E, HOXC11, RNF126, PHOX2A, EMX2, WNT6, AKR7L, KLK10, RYR2, ENPP5, POU4F3, GSX1, CYB5R2, RASGEF1A, HCAR1, AJAP1, CABCOCO1, TMEM86B, IL15RA, RPA2, LRRTM1, TRPM2, SOX8, MAP3K7, DLX5, RAG1, BMP8B, SPSB4, RAB3C, DIRAS2, SLITRK3, BTG4, ZNF503, SLC6A15, GPC5, PLD4, HIVEP3, CA8, DNAJC6, ZNF511, SLITRK2, FAM174A, ATP9A, ADAM12, GABBR2, SLC7A10, HTR2C, FAM120C, PLEK2, ESR1, PRRX1, CTTNBP2, ZC3H11D, ART5, CBLN4, NDN, ADAMTS9, DNAJA4, B3GAT1, CXCL1, ARMCX2, H1-2, PCDH11X, PTPN6, CDH7, NOXA1, LBX1, SCGN, CEP63, BARHL2, NCKAP1, ZNF416, ID4, KLF15, VEGFC, WRAP73, CFLAR, STX2, FGD2, PPP1R13L, PITX3, WDTC1, ZNF300, C6orf118, TFCP2L1, GNMT, NFASC, ADCY7, BCL7B, PHKA1, IGFBP1, ADRB3, NEU2, INSR, CFAP20, ADAP2, FBXL2, LPL, MPHOSPH9, AKR7A3, ACTC1, NPTX2, EPHA8, B3GALT6, NR2F2, CYP26C1, HYPK, RPL7A, UTP25, CHST8, RBPJL, FAM3D, NGF, SNRPB2, PRUNE2, TIMP4, PRICKLE1, ZNF711, RPH3A, ALKBH3, GET3, ADGRG6, PPP1R26, TCAP, GRIK1, SOX21, MARVELD3, ERC2, RELN, GPR88, ARNT2, ADAMTS18, C14orf39, PRKD2, SLC30A5, HEPH, ADRA1D, LPCAT1, KRT27, GNAS, MED12, THAP10, COMP, KCNS1, NKX6-1, RUFY1, BOLL, PTH2R, SLC12A5, CSMD2, H2BC26, DIO3, DMRT1, ABCA3, PKP2, ACAP2, SH2D3A, NPY5R, LGI2, MTNR1A, NCAM1, MLF1, TMEM176A, COL1A2, GABRB2, CTNNA2, PENK, CDX2, AAR2, KCNG2, KCNJ6, ADAMTSL3, KCNMB3, MRPS21, PDGFD, GLS2, DCC, AP3S2, GDNF, GPAT3, SLC6A1, HTR4, OR1A2, SCRN1, ATAD3C, SCUBE3, RXFP3, SDR9C7, GYPE, CFAP107, CGB2, DLG3, EMILIN3, LRFN5, PDE3A, PMP22, BACE2, DES, ADD2, RSPH9, TSPEAR, MSC, MTARC1, SCGB3A1, SLC13A5, KLHL34, FRMPD4, MMP14, PGR, UNC5C, DOK5, SEMA5A, TLE6, RHOBTB1, SIM1, PTPN21, PYY, CKB, FSTL1, FOXA1, RHEB, IL7, ZNF177, SORBS3, PRRG4, PEX11A, RHPN2, TAFA4, SH3RF2, PTGS2, SLC22A3, MORN2, TRIP13, KCNN3, SORCS3, FERD3L, MS4A3, RTN1, DLGAP5, RPL36AL, PTF1A, PABPC5, ANKEF1, SPESP1, NALCN, MORF4L2, ISLR2, NAPRT, ANOS1, RASGRF1, DCHS2, YAP1, DKKL1, MIPOL1, UTF1, FOXF1, MCF2L2, DGCR6, CBLN2, LAPTM4B, VAX2, MLNR, KCNC3, MLPH, CFAP68, CRYBB3, GREB1, SLC18A3, ADGRL2, FOXQ1, CCT8, TOB1, BMP6, AGAP1, CDKN2B, THOC3, RAP1A, NKX2-5, AMD1, CNFN, TPBG, TRPA1, MSMO1, ALDH3B1, MMADHC, IRAK1, RPS15, ITGA1, CXCL3, EN1, APCDD1, PDE4DIP, GCA, ENTPD3, APP, RGS4, CPLX2, TBX5, CYYR1, EGR3, ANKRD60, SYT6, CPE, MTNR1B, VWC2, TMEM147, CYP24A1, NME4, FAHD1, TCERG1L, ABO, BEX1, TFPI2, RNF207, HOXD1, CDCP1, ACOT4, UBLCP1, SPATA18, LGTN, TCF3, PALMD, SEC61G, LRIG3, SLC19A3, KITLG, MEIS2, DAB1, FGF12, SIRPA, CDK20, KCNH4, MET, HOXA7, HOXC9, CIDEA, CRHBP, EVPL, SNX21, ITGB1BP1, SLC49A3, KCNK13, SCNN1B, PCDHGB4, LAMA1, LHX5, PCDH7, P2RX1, CYP4X1, TRPC3, TBXT, NKX2-8, GRIA2, KCNA4, HBQ1, PHLDA2, WASF3, ADAMTS19, GPR25, SLC20A2, ZAR1, PLCD1, NRXN1, CDX4, CDO1, CFAP44, ARHGAP8, SNAP25, DNAH9, RBP4, MNX1, ZSCAN1, BMPR1B, RLN1, CDK5R2, AR, ADRA2C, CTSF, KANK4, DMRT3, DPT, BOK, CCK, PARM1, CIDEB, HSPB8, GP1BB, MRAP2, B3GNT6, P3H2, PIGH, FASLG, ERBB4, THEM4, DPYSL4, NKX2-2, ACTN2, CDX1, ANKRD45, PAX7, PTPRM, MYF5, SULT1C2, RUNDC3B, ZNF875, ARMCX3, EGR4, TRHDE, TBX4, SSTR4, GNAO1, ANKMY1, HOXB4, TACR1, TP53TG3, AP3B2, TFAP2C, SOX10, PDK4, RAD50, ZNF365, NMNAT2, STXBP6, FBXO21, MANBAL, NOMO2, SH3GL3, PDCD1, LOX, HOXD4, OLFML2B, ANKH, ZFP37, SCML1, SLC44A4, WDR44, RHOBTB3, TLL1, PEG3, SORCS1, ACY3, NKX3-1, WNT2, MKX, B3GLCT, PDZRN3, PRKG1, DZIP1, G0S2, GPR37, ORMDL3, EDN3, MBP, TRNAU1AP, WNT7A, SAMD12, MS4A7, TAMM41, PAWR, KIF1A, NMU, TRIP10, GLRB, SLC1A1, TMPRSS2, NOL4, DSC3, EIF4A3, OR10J1, ACADL, CEP15, ESYT3, MAPT, PPIE, NELL1, SMOC2, KIF5A, KCNQ1, ADRA1A, NRG1, CDH1, DDT, PNMA2, RTBDN, TRA2A, OVOL2, DPYS, LPA, PRRX2, EVX1, POU4F2, GPR6, ADCY1, CELSR3, MLX, FOXG1, GULP1, ASCL2, DIRAS3, RAB8A, CFAP100, H2AC13, NXN, LIN7A, TFAP2D, C6orf141, SLC2A10, CDH6, LRRIQ3, ACTL6B, CDV3, ARHGEF5, MARK2, MAGI2, CHRFAM7A, ZNF214, PRSS50, TMEM74, SOX3, KIF17, GRIA4, CXCL14, SLC25A21, CPNE8, SLC5A7, DNTT, DRD5, ZNF285, MEGF10, PDLIM3, ANXA7, RNF7, TMTC1, ASB10, IL1RAPL2, NOVA2, MC4R, BIVM, PTPRZ1, IHH, FAM20A, TMEM35A, ARX, CDH11, NMBR, GYG2, SCUBE1, ZNF688, KCNG3, DPH7, PLA2R1, TMEM98, HAS2, SLCO2A1, ABCB8, KCNA1, ZNF132, KCNK5, VSTM4, NPR3, TLR9, CIART, PCDHGB7, ALK, LDHC, ZFAND4, SLC35G1, SYNPO2L, SLC9A3, SH3BGRL2, HSPA2, NCF1, TBX20, SLC38A6, SLC15A3, BRINP2, CRYGA, ACTA1, ZNF112, GATA4, ZNF197, ISL1, KANSL1, MICU3, TLE1, TBCD, TUBGCP6, TMCO5A, FNDC4, NEFM, HS3ST2, HOXA9, NUDT21, HDAC3, NOX4, SNRPA1, OVOL1, P2RY1, ITGA2B, GABRA5, PLOD2, FOXE1, LDHAL6A, LCA5, LMO1, TMEM41A, H2AC25, FGFR2, UBALD2, BHLHE22, PAQR9, APC2, PHF21B, TTC12, DAPK1, IGFBP3, PCSK2, PLAGL1, KLHDC7A, SLC34A2, PDE4B, OSCAR, MED15, NDUFA10, NKX6-2, SLC7A9, SQOR, RIMKLA, DONSON, SPAM1, GRM7, COL4A3, KNDC1, ZNF677, SUPT20H, BEX3, MCOLN3, NR2E1, CPXM2, KCNB2, THBS2, LRP12, CNRIP1, SSTR1, CRIPTO, WDR17, ASNS, GALE, DENND2D, OGT, ANKRD42, CPZ, SMPDL3A, ESX1, GPRASP2, P2RY6, CHPF, ENO2, SACK1C, EIF5A2, TRPC4, CSAD, SIX1, PPL, POU2F3, NUDT12, CELF6, CDH22, YBX2, NAP1L3, EMG1, PTPRR, WWTR1, SART3, CENPH, ST8SIA1, RIC3, NAALAD2, EYA4, ALDH3A1, CCKBR, MT1A, TLCD3A, AGA, SLC27A6, UBE2B, DDIT4, EGR2, CYP2E1, TRIM58, DHX33, ATF5, SLC35F3, SPART, EHHADH, CLSTN2, ERBB2, TTC22, EPHA5, CRISPLD1, NDST3, NEFL, CDH8, ESRP1, SET, WTAP, BHMT, PDE1C, CSTF3, GBX2, KIF6, TRAM1L1, CRABP1, DCAF12L1, NR4A3, HOXA2, PTGIS, TLX3, PLA2G7, ZNF154, CNTN1, HTR5A, KCNG1, CDKN1C, FOXL2, VHL, PGLYRP1, MSX2, STBD1, POLR1C, ADCY5, TAC1, CELSR1, KLHL1, RAX, FOXA2, PCDHAC1, SIX6, SNCAIP, PCDHB3, ZXDA, GLRA1, UBL4B, KCNC1, QRFPR, COL14A1, RFX6, HOOK1, GPC6, FOXI1, CD164L2, FUT7, GSC2, PCSK1, CHGA, ZFP41, FGF8, CPNE5, SOAT2, HAT1, SNX8, FZD10, COL5A3, CHAT, PRKAA2, SLC35H1, ALPK3, NPAS2, ELOVL4, AP2A2, FGF19, BARX2, LRPPRC, SOX2, CADM1, NRBF2, NEUROG1, CCDC185, MATN2, NFIB, DHCR24, ZFP42, CNTNAP2, PRSS12, CYP1B1, CCDC22, LMCD1, RIPK4, PTPRN, TLX2, IRX2, MFGE8, TBX3, RAPH1, ST6GAL2, SEMA3C, TF, PON3, ZPBP2, CYP4F3, DTNA, ESM1, SYN1, S100A3, FOXD4L1, SLC6A2, LYNX1, FSTL5, SCTR, FBXO39, TEKT3, WNT8A, TBC1D13, SQLE, SLC9A7, EGFL7, CTSV, KMT2C, PROP1, CDH13, GRM6, TC2N, PPARG, SLC40A1, JPH3, CLIP4, GRIN3A, ARMC3, DEFB1, RMND1, FN3K, TCF7L1, GALR1, PLXDC2, PEX7, ZNF35, REPS2, NEUROD4, EPHX2, SRF, CRB3, SLC67A1, CALCA, HAND2, IMMT, SPDYA, TMEM176B, PSKH2, HAND1, XKR6, PRLHR, GRIN2B, HLA-E, CFTR, ARHGEF10, NEFH, TCP11, CDC14B, RUNX1T1, ZDHHC15, NOS1, EFEMP1, CHAD, CTSG, MYO16, SEC31B, THRB, TLCD3B, SEMA3B, P4HA3, PXYLP1, AADAT, KRTCAP3, PAK5, HMGB3, ZNF513, FZD9, SARM1, SLC25A4, KCNH1, ZNF574, RBP7, SNRPN, VSX1, CRMP1, ARHGAP22, TINCR, RBBP7, CETP, PGRMC1, KCNS2, CXCL5, ATP8A2, PRAP1, ERRFI1, TM4SF19, SPAG17, FEV, ANKRD20A1, FSTL3, NACC2, GCNT2, ADCY2, POPDC3, TM6SF1, AMPH, NPAS3, SLC16A12, CD33, TP73, FYCO1, EDNRB, PHB1, RELB, PLPPR4, IGSF21, ADCY8, WNT9B, WFDC10A, LPAR5, UNC5B, HAPLN4, CCDC60, RTEL1, IRS4, KRT7, LILRB4, SOX18, ADAMTS5, CARTPT, NXNL2, KCNK17, ATOH1, ZNF454, GLRA3, VWF, OTOP1, C4orf17, GLMP, DNAAF1, SYNM, SALL3, SPATC1, KRT83, CHODL, TXK, RUNX3, FKBP14, ODAD2, ALX4, PXK, CAVIN3, CBS, PRF1, RPL10A, DLK1, POGLUT2, CDS1, GSX2, ZNF415, PHYHIPL, OPRM1, KCNV1, TPTE
Column: 12864_2013_6106_MOESM2_ESM.xls-lumiSsnPrimVsXenoGeneList_txt-Unnamed_4
Caption: and xenograft sample after correction for multiple testing (adjusted p-value < 0.05, Additional file **2**)  Additional file 2: Table S2: Differentially methylated probes between primary and xenograft tumours. (XLS 534 KB)

Genes (1215): ADCY5, HES4, SQLE, CELF6, TFAP2C, SNX21, EMG1, SLC35G1, CADM1, ATP8B1, BGLAP, CDK5R2, PDK4, PREX2, PDIA2, GPR6, OSCAR, CEP15, TRIM58, LDHC, LAMC2, SLC2A10, TMEM147, MARK2, TBX20, TBCD, FKBP14, NKX2-2, HTR2C, TMEM35A, PLXDC2, ZNF511, GLMP, ACTL6B, GALR1, FAM20A, RPH3A, RGS4, CAV2, THOC3, CHAD, MLPH, MKX, ZNF677, DCAF12L1, HIVEP3, LYPD5, CENPH, PDZRN3, AP3S2, ZNF300, CFAP68, ZNF875, ITGA2B, MCF2L2, KCNC3, CSMD1, ACAP2, MAP7D2, PRAP1, DGCR6, GYG2, NOL4, GATA4, CHPF, UTP25, GNMT, EPHA8, SLA2, DEFB1, COL12A1, ISLR2, TTC22, C14orf39, SNAP91, RHPN2, SLC46A2, NME4, TJP1, SORBS3, ARX, YBX2, COL6A2, SNAP25, SLC22A3, RHOBTB3, H2AC25, CSMD2, MTNR1B, CRISPLD1, CDS1, NLGN2, CNTNAP2, LYNX1, SSTR1, FERMT3, ACTN2, GRIK2, DCST2, TMEM132E, RMND1, ME1, SOX18, EPHA5, ATP9A, SCUBE3, GPR25, GCA, RUNDC3B, ITGB2, HTR5A, CPNE8, UBL4B, PPIE, TRA2A, GHSR, TRPC3, SSTR4, CALCA, CAVIN3, KCNK13, DNTT, RAB8A, KLHDC7A, CLIP3, TOB1, MFGE8, SYT6, SCML1, SCRN1, AP3B2, SNCA, SULT1C4, SLITRK2, ANKRD45, DLGAP5, SOX3, SAMD12, BHLHE22, FSTL5, WDR17, MAPT, ZNF285, NAP1L3, KCNH1, FERD3L, ORMDL3, GAL, CRB3, ADRA1A, ANKRD20A1, KCNG2, C1orf56, FIBIN, EPCAM, PTGIS, MAGI2, PCDH11X, FGF19, KCNN3, MMP14, RPL36AL, ZNF214, SYT12, RASGEF1A, CYP24A1, FZD9, LCE1C, CA4, ANOS1, EDN3, PRR16, DHCR24, CYP1A1, ZC3H11D, VPREB3, LANCL3, NR2F2, SLC5A7, SALL3, OLFML2B, EYA1, KITLG, SLC8A2, CYP4F3, RAB32, MEIS2, TMEM41A, TRPC6, TUFT1, ADAMTS17, DES, NEUROD4, SNRPB2, NPR3, SCNN1B, CDH11, ASTN2, MAP3K7, GABRB2, GULP1, PPP1R13L, WFDC10A, PRRX2, DOCK5, LIN54, TM4SF19, PRSS50, ADHFE1, RPL7A, BOLL, PCSK2, PTPRZ1, ACTC1, CFAP300, MALL, GABRA2, MORF4L2, H1-2, WNT7A, NKX2-8, SEC61G, ZNF503, ZNF711, HERC1, SH2D3A, LYSMD2, KCNS2, PITX3, ZNF35, FNDC4, SH3RF2, ACTA1, FASLG, SYT10, RPL10A, LHX5, WNT9B, SACK1H, MYO1E, ASCL2, PAK5, NPTX2, ARL4A, KRTCAP3, CRMP1, GREB1, LSR, BNC1, GRB14, KLHL34, PRKAA2, GSX2, FOXN4, ELOVL4, CRYBB3, CRIPTO, NKX6-1, MITF, TRHDE, FOXL2, TMPRSS2, TOR4A, EPB42, NRBF2, RBBP7, CIDEB, OTOP3, EIF4A3, FRMPD4, KLHL1, MBP, DDIT4, ZNF574, RTBDN, FOXG1, SOX2, DDAH1, HLF, PNMA2, NUDT12, FOXA1, ARHGEF10, LRRTM1, ANKMY1, DLG3, DNAAF1, RSPH9, KRT83, OGDHL, NPY5R, SPESP1, RAX, PTPN21, RUFY1, LRATD1, KRT33A, FOXF1, THBS2, DPYSL4, SLITRK3, RFX6, KCNC1, ONECUT2, HPSE2, SLC5A8, CDX2, NDUFS8, TMCO5A, FBXO39, P4HA3, SNCAIP, SLC1A1, HOXD10, NOMO2, BTG4, THAP10, GLS2, MSC, COL4A1, PLD4, SLPI, SLC20A2, H2AC13, DUOXA2, GCM2, SNAI2, PHKA1, GDA, CFAP100, IMMT, TCAF1, FOXI2, WDTC1, HS3ST2, COL4A3, HCN4, NUDT21, PTPRK, ADRA2C, ADCY8, DIO3, LRFN5, HCN1, SOAT2, LMO1, TC2N, CELSR3, STBD1, TXK, SYN2, BMP7, POU4F2, CRYGA, UBLCP1, ZNF141, REPS1, ADRA1D, DLX5, SH2D6, NRXN1, MPHOSPH9, SLC25A4, ENPP5, NPAS3, ADPRH, DENND3, MANBAL, FAM163A, DRD5, HOXA7, TBC1D13, FYCO1, XKR6, MT3, RAD50, SOX9, CXCL6, ZNF454, PGR, ATP1B3, FBXL2, DRD2, GPR78, SCTR, KIF1A, MOB4, ZNF112, TMEM86B, EVX1, KANK4, IL7, AMD1, ASAP2, NKX6-2, ALKBH3, BARX2, RAB4A, CBLN4, NPAS2, RASGRF1, ID4, CTBP1, ETNK2, HEPH, PTPN20, RXFP3, ESX1, PDE10A, SLCO2A1, PLA2G7, SLC49A3, UBE2B, CHGA, PDGFD, KCNS1, TMEFF2, FAM174A, HOXB4, CBS, SLC25A21, ADCY2, TCL1A, COL14A1, SLC27A6, WDR44, SMIM43, RPS15, RHOBTB1, RIMKLA, KCNJ6, NEFM, PABPC5, CTNND2, PRSS21, COL5A3, TMEM132D, HAPLN4, RELN, DMRT1, ADCY1, CYP1B1, VEGFC, LGI2, PKP2, ZFAND1, GCNT2, CACNA2D1, SCUBE1, MYOD1, MACROH2A2, CYP4X1, LAMA1, SET, NMNAT2, APCDD1, NDN, MATN2, SLC24A3, CFAP44, NCF1, MICU3, ADAMTS5, CAMK2B, HMGB3, CDH22, MARVELD3, SLC6A2, PDE4DIP, TGFBI, PHOX2A, DSC3, SARM1, SLC44A4, ALX1, HAS2, NPBWR1, FOXE1, OR10J1, SIX6, SLITRK1, CPXM2, KRT7, UTF1, CDH13, PTPN6, EIF5A2, TTLL7, SH3BGRL2, UNC5B, FN3K, SLC9A3, MAPK15, ZSCAN1, ADAMTSL3, ALKAL1, CCDC185, ZNF416, AKR7L, WNT6, TRNAU1AP, PRKG1, GPRASP2, APC2, PLA2R1, RAG1, NMNAT3, PLEK2, AKR7A3, GALNT11, PTH2R, FUT7, FOXD4L1, PCDH8, COMP, SACK1C, INSR, SMPDL3A, GLRA1, GRIK1, PCDH11Y, CABCOCO1, GPC5, SORCS3, SEZ6L2, APCDD1L, EGR3, EYA4, MSMO1, GRM6, NOS1, BMPR1B, GLB1L2, SIRPA, PEX11A, KCNMB3, NDST3, SMOC2, STEAP2, PRRX1, KIF5A, SPATA18, PEX7, CTTNBP2, CATSPERT, KIF17, GCOM1, JPH3, HOOK1, B3GLCT, SLC7A10, ARHGAP22, GABRE, POU4F3, NCKAP1, PDPN, CCK, CDH6, TMEM98, ZNF662, PIGH, P2RX1, FGD2, NDUFA10, SLIT3, SLC6A1, CETP, KCNA4, KCNK17, RPA2, EDA, HSPB8, FSTL3, CDO1, SEC31B, SIM1, RLN2, DDT, ANKRD42, IRF6, CA8, IRAK1, SFRP1, PDCD1, GRIN2B, ATF5, HTR4, ZNF688, ZNF415, ZNF177, C20orf204, TM6SF1, PRSS12, GNAO1, GRM7, HOXD13, PHYHIPL, SLC12A5, RIC3, TCERG1L, GRIA2, THNSL2, PRICKLE1, NXNL2, GSC2, CIDEA, TMEM171, P2RY6, TLE1, CPNE5, RTN1, DMRT3, CSTF3, C4orf17, MYF5, DENND2D, SLC67A1, AAR2, TLR9, SCUBE2, MSX2, REPS2, SYNM, FGF8, OTOP1, YIPF2, EGR4, PLOD2, CXCL14, GLRB, BACE2, EN1, OVOL1, CNRIP1, CDH7, PPARG, RLN1, RAB3C, PALMD, PDE4C, RBP4, PRICKLE2, SLC38A6, ABCA3, CD164L2, FOXB1, ZFP37, H2BC26, RIPK4, ADAMTS19, EREG, ZFAND4, SLC34A2, ACOT4, EMX2, ZNF513, CTSV, ERRFI1, CTNNA2, MIPOL1, CERS3, NCAM1, CSAD, ERBB4, CDH1, SH3GL2, MLF1, ENTPD3, CHDH, ARMC3, THOC6, ATOH1, ANKEF1, CHRFAM7A, NEFH, SLC30A5, MT1A, DZIP1, SNX8, DRC5, SUPT20H, LRIG3, LPCAT1, UBALD2, VSTM4, PARM1, CYB5R2, NELL1, DMRT2, ADGRG6, P3H2, DPT, CXCL5, TOM1L1, KLF15, PROP1, LPL, BIVM, CCDC57, RHEB, TFCP2L1, EGFL7, CDCP1, ARMCX2, ALK, PLCD1, FOXQ1, NAA20, NALCN, SLC19A3, ZNF197, RNF7, LRPPRC, ADGRL2, OVOL2, NR4A3, PVR, STAC2, NCCRP1, TMEM176A, NFIB, HOXA2, FAHD1, CCKBR, NEFL, SPSB4, HOXD1, LEP, ANKH, IHH, ADCY7, PYY, SMARCA1, TACR1, GALE, AVPR2, HLA-E, SPATC1, VSNL1, ZAR1, PCDHGB7, SLC35F3, HTRA4, STXBP6, SH3GL3, IL1RAPL2, ATP8A2, CHP2, CKB, MTARC1, PDE5A, TLCD3B, CXCL1, ZNF660, LBX1, TFPI2, PTGS2, CPLX2, PPP1R26, AJAP1, B3GALT6, TMSB15A, CDK20, PCDHB3, CFTR, OPRM1, NAPRT, NDNF, ALDH3A1, NMBR, VSX1, MTMR9, PMAIP1, CCNP, GABBR2, NKX3-1, PRSS23, ADAP2, SOX10, TBC1D14, CCDC81, SNRNP200, RNF207, PHB1, STEAP4, FAM114A1, GYPE, ADRB3, ST8SIA1, PCDHGB4, SPAM1, ESYT3, CHAT, FSTL1, PSKH2, NXN, GRIA4, PRKD2, ST6GALNAC5, KRT27, LRP12, PAQR9, SLC18A2, CFLAR, AADAT, TIMP4, FGF12, CCDC60, PRDM14, RGS7, EMILIN3, GPR88, ACSS3, SOX17, TMEM176B, ADD2, NACC2, DRC1, EVPL, MLNR, MLX, DNAJA4, NRG1, ST6GAL2, SLC6A3, HBQ1, ABCB8, PRIMA1, PTCRA, ALPK3, TMEM215, PRKN, TLCD4, MNX1, LDHAL6A, DNAJC6, GDNF, NR2E1, PCSK1, POU2F3, C6orf118, HEATR4, SOX8, WNT2, CDX4, MIEN1, MRPS21, SYN1, ACY3, MED15, SLC16A12, PLEKHB1, IGSF21, ESM1, WWTR1, HAT1, CTSF, DAB1, OLFM1, ALDH3B1, AR, CHST8, SLC9A7, NTM, COL1A2, CFAP107, ISL1, DPH7, POGLUT2, CBLN2, POLR2D, HDAC3, SYNPO2L, BEX1, KLK7, DHX33, CNTNAP3, TRPA1, PTPRR, PAX7, ERC2, GPR37, NOVA2, CD19, CXCL3, ABCE1, ZPBP, RELB, PDE1C, PTPRO, MMADHC, AGA, VAX2, GRM1, SPHKAP, TMEM156, TEX26, PTPRN, ITGA1, PCDH7, SART3, CDKN2B, IRX4, CCDC22, UNC5A, TEKT3, MC4R, ENO2, ADAMTS14, CRABP1, SCGN, NKX2-5, CTSG, LCA5, LOX, S100A3, IGFBP3, PTPRM, STX2, PSORS1C2, TRPC4, DONSON, LILRB4, SQOR, PEG3, FGFR2, ZNF132, MS4A7, TAC1, GET3, UNC5C, CYP2E1, GP1BB, MYO16, SPMIP5, DCC, ANXA7, GLRA3, CRYGB, PRLHR, TRIP13, RARRES1, KCNB1, FOXJ1, CCDC97, PDLIM3, SPART, IL15RA, SH3TC1, AGO4, CFAP20, PDE4B, KCNV1, BMP4, ZFP41, CWH43, CARTPT, BMP8B, HOXC9, GPM6A, PKDREJ, WTAP, EGFR, TRAM1L1, CGB2, GSX1, CRHBP, TLX3, TBX5, SEMA5A, IRS4, PDE3A, TCF3, RNF38, EPB41L3, IRX2, POPDC3, PMP22, WRAP73, QRFPR, CLIP4, NES, MED12, DTNA, KCNB2, ZNF560, TMEM179, DNAH9, BEX3, ESR1, FOXI1, HAND1, PRF1, BHMT, PCDHAC1, FEV, NFYB, PGM5, KIF6, NEU2, PGLYRP1, TFAP2D, HCAR1, SLC18A3, BOK, KANSL1, NOX4, MEOX2, ABO, SDR9C7, LMCD1, TDRD5, LPAR5, TP73, SOX1, CD33, GRIN3A, SMARCAD1, PGRMC1, ADAMTS9, SRGAP1, WASF3, SNRPA1, BCL7B, ART5, MRAP2, ARNT2, GPR83, PHF21B, FBXO16, SLC35H1, CEP63, TRIP10, TMEM151A, MTNR1A, DKKL1, CNFN, CDH8, PAWR, TF, TCAP, AGAP1, ASB10, PRRG4, RYR2, AP2A2, SLC13A5, CCT8, VWF, CYP26C1, VSTM2A, CELSR1, SPDYA, APP, TACR3, P2RY2, VGLL2, TBXT, RBP7, RBP1, TTC12, SLC38A7, PXK, MCOLN3, PDGFC, LGTN, ACADL, RAP1A, HAND2, TLCD3A, DTD1, SLC15A3, TBX4, PENK, LVRN, PTF1A, GPC6, KCNA1, FAM241B, TBX3, CDV3, OR1A2, TMEM163, PON3, RAPH1, FOXA2, TAFA4, CACNA1D, HOXA9, FAM120C, KCNH4, APBA2, HYPK, NEUROG1, KCNG3, CHODL, EHHADH, CIART, LIN7A, TPBG, CNTN1, DIRAS2, MUL1, ZNF365, TCP11, RUNX1T1, TBX2, SEMA3C, ESRP1, TLE6, PRR15, RXRG, ODAD2, KCTD8, PXYLP1, PLPPR4, G0S2, KLF11, HOXD12, MS4A3, KCNG1, EPHX2, PRDM12, LAPTM4B, FZD10, PNPLA3, NMU, CLSTN2, CLXN, GBX2, MARCKS, ZXDA, ADAMTS1, NOXA1, ZFP42, B3GAT1, USP10, VWC2, CDC14B, MOS, NAALAD2, MYL1, PTPRG, LY86, NHLRC1, PTPRN2, GABRA5, ALDH1A2, PPL, THRB, LYPD6, SURF4, MET, SORCS1, ZDHHC15, RBPJL, SLC7A9, HTR1E, PCED1B, IGFBP1, BARHL2, AMPH, CPE, POLR1C, SSTR2, ITGB1BP1, HOXC11, SLC40A1, YAP1, SCGB3A1, GNG4, SRF, IFNLR1, PCDHGA12, TSPEAR, ARMCX3, ADAM12, CPZ, TMEM74, DOK5, DPYS, ZPBP2, SH2D4B, ARHGAP8, SLC6A15, SNRPN, KCNK5, CYYR1, THEM4, HOXD4, DACH2, MEGF10, PHACTR3, VKORC1L1, NGF, TAMM41, BMP6, MLXIPL, SOX21, BEX2, P2RY1, FAM3D, SIX1, FBXO21, UCHL1, SPAG17, RTEL1, TOX2, CDX1, TCF7L1, ASNS, BRINP2, TLL1, SIX4, EGR2
Column: 12864_2013_6106_MOESM2_ESM.xls-lumiSsnPrimVsXenoGeneList_txt-Unnamed_12

Paper: PMC4057609 (part 1 of 4)
